Paper: PMC10583050
Source: Rummagene, which extracts columns of genes from supplementary tables. Genes are given as human symbols even where the study used another organism, and not in the table's order.

Column: mmc2.xlsx-GENE_LIST-Gene_Name
Caption: previously reported;6 CCL17 was the most highly upregulated gene by GM-CSF (Figure 1A and **Table S1**)  Table S1. The effects of Dex on GM-CSF-regulated genes in human monocytes, related to Figure 1A
Genes (163): SLC27A3, NDUFC2, MRC1, G0S2, DHTKD1, IL19, ATP1B2, PRR29, TREM1, CCL24, SERPINA1, DEFB103B, DHRS9, CD226, AQP3, GPAT3, ACY3, SLC11A1, MINK1, SNAI3, CXCL1, ELK3, ITGAM, NIBAN1, CCL3L3, MTMR11, CD1A, AQP9, ITGAX, STK11IP, NEMP1, FRG1, HBEGF, CEP97, FUCA1, DIPK2B, PLA2G12A, ALDH2, GLIPR2, CXCL5, PTPRE, CCL3, PECAM1, FN1, INHBA, CD209, CCND2, MMP9, ADA, BACH1, UPP1, CH25H, RGCC, MCEMP1, ASB7, CD163, MEI1, PDLIM4, CD1E, PRR35, PPBP, ICOSLG, TMEM158, FYB1, SERPINF1, HIVEP3, PDE1B, CDK5RAP2, CCDC69, RHOXF2B, HMGB3, SLC7A11, AKIRIN2, CD40, SRXN1, KCNN4, CDKN1C, NRP1, TADA1, THRAP3, STAB1, TRIB3, SIPA1L3, SLAMF8, PHLDA2, IMPA2, EGR2, HIPK2, IL10RB, CDKN1A, RFFL, SORL1, SLC25A18, ITM2C, CLEC4D, TIPARP, ZNF714, DECR1, SMCO2, SPP1, DNAJB5, ASMTL, SLC3A2, TACSTD2, RCOR3, CCL17, RAC2, HTRA2, HCAR3, HMOX1, OAT, PAXBP1, CCR2, ALOX5AP, SPN, DISP3, ADAM19, IL7R, HTRA1, AGK, SOX1, QPCT, TOR3A, SLC20A1, KMO, ATP1B1, DMPK, LAMP1, FBP1, RABL3, FANCL, CYP2A7, IL3RA, CD1B, MAEL, TMED4, CXCR4, HTRA4, FHOD1, CTSC, C1orf226, IFT74, TMEM121B, MPP1, NRG1, CRELD2, IL1RN, IL1B, AARS2, THBS1, HSD11B1, GAPT, SLITRK2, APBB1IP, DPAGT1, EVL, TRIM22, RUNX1, GSN, ENC1, CD1C, SOBP, LTB
